Paper: PMC6456771
Source: Rummagene, which extracts columns of genes from supplementary tables. Genes are given as human symbols even where the study used another organism, and not in the table's order.

Column: BRB3-9-e01258.nxml--Gene_symbol
Caption: Of the overlapping 2,15**4**  The best genes predicting overall survival of glioblastoma patientsOSMRBICDL1SH3BP2MSTNRGS14
Genes (5): BICDL1, MSTN, OSMR, RGS14, SH3BP2
